Gene lists read by software from the paper's tables and supplementary files (Rummagene). Names were converted to human gene symbols, whatever the organism studied; row order is not kept.

Genes (8): SCN2A, ARID1B, NLGN3, PCDH10, EN2, CDH13, SYNGAP1, FMR1
Column: fnsys-17-1229627.nxml--Unnamed_0
Caption: with intellectual disability have reported changes in fear behaviour as well as cerebellar circuits (**Table 2**)  Fear-related behaviour and circuit abnormalities in preclinical models of autismVPAEnhanced fear memory (Markram et al., 2008).Homer1ARID1BPCDH10NLGN3SYNGAP1FMR1EN2CDH13SCN2A

Paper: PMC10703189
